Paper: PMC6761119
Source: Rummagene, which extracts columns of genes from supplementary tables. Genes are given as human symbols even where the study used another organism, and not in the table's order.

Column: 41598_2019_Article_50210.nxml--Genes
Caption: of PPARG, a miRNA and a target gene, we searched FANTOM5 adipogenesis CAGE7 and miRNA**1**  Differentially expressed miRNAs and their predicted targets during adipogenesisABCA1ALDH4A1FZD4GPAMGPD1LPIN1MMDPPARGPPIFSCAMP3
Genes (10): ABCA1, ALDH4A1, FZD4, GPAM, GPD1, LPIN1, MMD, PPARG, PPIF, SCAMP3
